Gene lists read by software from the paper's tables and supplementary files (Rummagene). Names were converted to human gene symbols, whatever the organism studied; row order is not kept.

Genes (620): EYA2 FOXF1 CASP9 ID2 CCN2 ERAS PYGL NQO1 RHD ASMTL TYMS ID1 SPP1 MYBL1 DKK3 HMGCR ENO2 FAS WNT11 SYN1 LRP1 SNAI1 CDC73 LEPR AXIN1 CENPF RAF1 XRCC5 CDKN2D HDAC2 CD1D NHLH1 HDAC9 CSF2RA E2F3 YBX1 IDH2 TP73 HDAC3 HOXB13 HES1 NGFR FH CDK4 APCDD1 S100A4 CYP2D6 RSPH14 LIN28B C1QC SMAD3 ATP7A MAGEA4 PPARG COL1A2 BRCA1 VDR BUB1 PPP1R13B TNFRSF10C HOXD3 CDH1 BIRC6 BARD1 GNAS F8 WWC1 CLDN11 NR5A1 MEN1 CASP14 FGFR2 NME1-NME2 TSPAN31 CAV3 SERPINB9 BCL6 BCL7B MUC4 EEF1D HIC1 IL7 GFAP PHOX2B COL18A1 F2R TYK2 MSI1 BMPR1A HDAC4 PTPRD STAT6 ANGPT2 STK11 CAVIN3 PRKCQ MTRR APC2 PTCH2 ATR ACAP1 MDK ZIC1 AXL EN1 HOXC6 KLF4 FLT3 DNMT3A NME3 RUNX3 JUN EPHB6 GLIPR1 GYPA SPINT2 FRZB SPINK1 DKK1 PAX6 PRMT2 DKK2 SFRP1 S100B UCHL1 NPM1 RBL2 MAPK8 PFDN5 PAX3 PPP1R1A PCDH1 CDC25C ZBTB17 PAX2 RASSF6 IL23A HSPA1B FOXM1 HSPB1 PAX8 NCAM1 BAP1 DAB1 DAPK1 CD44 SPINT1 FANCA GAGE1 CXCL13 STAT5A MXI1 AFF1 IGF1 TFAP2B PHOX2A GPC3 MET CCK PDGFB MTDH KRT19 ABL1 SOX9 NANOG FLT1 DCT ITGB1 E2F1 HOXB3 AURKB SNAI2 IL7R FZD2 TEAD1 GATA1 NOTCH2 KITLG ATP6V0D2 MGMT EPB41L3 AURKA MT1E ERCC2 CREBBP LMO4 JUP RAC1 AMHR2 OTX2 PIK3CA FGFR4 FBXW7 FHIT DDX1 BMP4 SNRPE BRCA2 MAGEA6 PHKA1 VIP HSPA1L EDNRA NDRG1 EZH2 VIPR2 PITX2 PDGFA SERPINI1 DMBT1 TBL1XR1 SFRP2 RLBP1 MYCL MBL2 PTPN11 DNMT3B HSF1 PROX1 AQP2 ASNS GDNF IL2 DTL PPARA CITED2 BCR EDNRB NF2 IGFBP3 EXT1 MAP2K4 TTL TPX2 CYP2E1 NAT1 EWSR1 SSTR2 ERMAP DCX TSC2 CAV1 UBE2Q2 HLA-C MAP2K1 RIN1 EPHA2 THBS1 BAX CST6 ZBTB16 AICDA TG BCL2L14 CLU IFNA1 ATP6V0A1 LAMC2 SUZ12 IL10 TPMT HDAC8 KDR SALL4 BID CD34 GJA1 CCN3 EPAS1 NR3C1 ELAVL3 H3-3A HOXA9 CRX TGFBR2 CREB1 CSDE1 TPD52 RUNX1 ATP6V1B1 NOS3 ERBB4 NOG FGF9 EFNB2 GNAZ WAS PAX5 TRPM5 GABARAP GLI1 EFNB3 COL1A1 RAB18 AIP SKP2 MAGEB2 SMARCE1 CDKN2C KIF14 SUV39H1 BMP7 ABCC1 KCNQ1 TNFRSF10B CREM HIF1A PRKCI EDN3 GAPDH HRC SNRPD1 FOS BCL7A SDC1 IGFBP7 COL7A1 NEU4 CSPG4 RBBP7 FOXP1 KRT8 SLC7A4 TERT BCL2L1 ADARB2 RUNX2 ANK3 TAL1 ATOH1 ERCC5 NFKB1 NNAT ZAP70 DLX3 SPRED1 BMP2 TRAF3 PDGFRB BCL10 POU5F1 NFIC SLC67A1 LRP6 FOXL2 GSTM1 LMNA PAK1 PLAC8 GLI2 HAND2 CEBPE FZD9 NAT2 SH3GL2 AFP INSM1 NXPH1 SUOX MBP EPHB2 TCF3 PLEK GRK3 GPR19 MAN2A1 CASP10 TNFRSF10A CCND3 SOX10 CSF3R C1orf56 NRG1 CAMTA1 NOTCH3 EHD1 ATF1 LMO1 REST IGFBP2 RGS5 SYK HGF SPN IDH1 TWIST1 BIRC5 IL3 TLX1 CHEK2 VEGFA ILK DOCK5 LSAMP JUNB EYA1 U2AF1 ERBB3 HEY2 RAB36 CTAG1B MAGEA2B TH GRK2 RECQL4 NTRK2 ERCC1 KISS1 RPS20 CENPS ANTXR1 MAPT FGFR1 ABCG2 MAP2 SIX1 AP1B1 BUB1B TNFRSF10D PRDM13 FASLG MYOD1 AKT1 AR NTF3 SCNN1A CHD5 DUSP16 PDLIM7 CDX2 IRX6 AQP9 HAO1 NFKB2 ARID5B MCL1 BMI1 HMGB1 B3GAT1 EPB41 FANCD2 POU6F2 MYB CTAG2 NOTCH1 XRCC1 ELAVL4 CASP3 BNIP3 EGR2 FGF2 IFNGR2 ITGA5 NR0B1 NAB2 MEF2C CXCR4 CDK2 TNFRSF11A PRKCA SMO ENPP2 MAP2K2 TSHR ZFPM2 RAD50 GPD1 MPO MMP9 CRLF2 RNF34 PNMT MT1G JAK2 CYP1A1 MME HPSE ODC1 CCNC MUTYH SDHC ZMYND10 EPHX1 BDNF MITF MAPK1 CASP7 PARP1 ETS1 HDAC5 TMSB10 RPL30 GATA4 SMAD4 LIF CLDN6 PLAG1 PAX7 CFTR GJB2 HLA-G HSPA1A SMARCAL1 DEK MIB1 IBSP SDHB MDM4 SDHD CEBPB GALNT9 FKBP1A FGFR3 ASCL1 TARDBP KIF1B HRAS MSX1 HFE IKZF1 ABCC4 MAGEA1 TLX3 BCL2A1 PROK1 IRX3 XPC CTLA4 FOXE1 IGF1R PRKAR1A NLGN4X FTH1 IFNG GAS7 IRF4 TNC MAGEA10 PDE4B ID3 GPC5 PROM1 EIF2S1 BIN1 IRX5 PKD1 CUL4A EGR1 DNAJC15 FGF1 TIMP3 ASPM XPA SOCS1 MAGEC2 BTRC UQCRFS1 CDH3 LARGE1 TSC1 EP300 GALNT14 LHCGR PYCARD GSTP1 GLI3 FLT4 LTBP2 AMER1 LGALS1 PRAME CNTNAP1 RBL1 ONECUT2 WNT5A BAK1 GSTK1 BCL11A SOX2 EPB41L2 AVPR2 CCND2 AKR1C2 DCC PBX1 PHF6 PIAS2 HACE1 HPRT1 UBE2C NR2E1 NTRK3 NSD2 CCM2 HOXB4 CREBL2 VIPR1 MLXIP YY1 BCL2L2 RUNX1T1 SSBP1 GRP SUFU ABCC3 ESR1 MRE11 NEK2 TNFSF10 EN2 FAP BTG2 GFRA1 LSP1 PCNA TUBG2 FBN1 CASZ1 HHIP CDA
Column: srep11435-s4.xls-Supple_tableS1-gene
Caption: Supplementary Table S4

Genes (622): NCOA4 TLX3 SYN1 DCT BMP2 SUOX CLDN11 TNFRSF10C WAS LGALS1 CRX EPAS1 PAX8 EDNRB MXI1 TH PLEK AXIN1 MAGEA3 SNAI1 DUSP16 SUZ12 NANOG GPC3 CREBL2 EDNRA VIPR1 GATA4 CASP14 EEF1D NTRK3 TSC2 ESR1 DLX3 MT1G CREB1 PRSS1 MAP2K1 TNFRSF11A EP300 BMI1 FLT1 LRP1 TG MLXIP TNFRSF10A SPP1 COL1A1 SFRP1 ABCG2 EPHB2 IDH2 THBS1 RAB18 IKZF1 EWSR1 CCM2 TAL1 MUTYH COL1A2 BCL6 PYCARD NDRG1 SLC67A1 CAV1 RBBP7 F8 ODC1 E2F1 GABARAP ASMTL FANCA CCNC MYOD1 FGFR1 PRKAR1A MME ZBTB16 HEY2 WWC1 UBE2C GSTK1 NTRK2 BCL2L2 GSTT1 MSI1 CDK2 ZIC1 ATP6V1B1 IL7R SDHD MDK GRK2 TLX1 STAT5A PAX5 EGR2 EPB41 PRDM13 MEF2C ABL1 LIF RUNX3 SOX9 MTDH CNTF PNMT MET SMO SNAI2 CHD5 HMGCR GLI1 PRKCQ E2F3 GPD1 BCL2A1 NFKB2 GPC5 FOXM1 SMAD3 TP73 ENPP2 TARDBP NNAT ERBB4 CASZ1 EN1 SPINT1 CCND2 HSPA1B APCDD1 PHOX2A CENPF SMARCAL1 JUN PROM1 FGFR2 MDM4 HGF FOS ANTXR1 ENO2 HDAC3 BNIP3 XRCC5 PROX1 HOXD3 DCX EYA2 PDGFA TYK2 IGF1 TERT RPS20 MBL2 ZBTB17 ANK3 FGFR3 KIF1B ELAVL4 CSF2RA NME3 BUB1B TPMT GAPDH LTBP2 DKK2 ITGA5 HMGB1 SALL4 CYP2E1 BTRC STK11 HIC1 CDH1 CYP1A1 RAD50 AFF1 MYCL UBE2Q2 MGMT PAX6 MAPK8 RPL30 IDH1 CD44 NPM1 DTL GNAZ NR0B1 KRT8 TXNIP BDNF XRCC1 GATA1 IGF1R WNT11 TRAF3 SH3GL2 BID LRP6 KLF4 CASP7 HRAS TBL1XR1 HOXB4 AMHR2 HAO1 JUP DEK FOXE1 DMBT1 TNFSF10 PPARG LAMC2 GAS7 SUFU NLGN4X IFNA1 CSPG4 BUB1 BCL10 COL7A1 MAPK1 GYPA SSTR2 MAP2 HDAC5 LTA CTAG1B IRX6 HACE1 CDA AR IL10 SCNN1A CD34 GLI3 PAX3 PCNA DKK1 MIB1 IL23A MAGEA4 BCL2L14 KIF14 SYK PARP1 JAK2 KISS1 EPB41L3 PHF6 FBXW7 HDAC9 HSPB1 NXPH1 NFIC FHIT CAV3 MAGEA1 DNMT3A BMP7 PTCH2 SSBP1 NR5A1 EHD1 CCN2 AURKA RHD ERBB3 CDC73 REST ID2 MRE11 RGS5 PTPN11 DNAJC15 TSHR IGFBP7 EYA1 CTLA4 TYMS ADARB2 RUNX1T1 PAX7 UCHL1 NEFL ATF1 STAT6 TPD52 EDN3 NCAM1 TNC OTX2 CDKN2D NFKB1 BIRC5 ID3 RNF34 ERCC1 IL3 BAP1 AKR1C2 ATP6V0D2 ABCC4 VEGFA TGFBR2 BAX DDX1 FRZB DKK3 FGF1 NOTCH1 PLAG1 DAPK1 FLT3 MAP2K2 EZH2 PTPRD TAS2R38 FZD9 HAND2 S100A4 SPRED1 BCL7A HRC FGFR4 ARID5B IRX3 IRX5 GJB2 CUL4A PHKA1 BMP4 PAX2 TWIST1 CDK4 NAB2 PBX1 APC2 RUNX2 GSTP1 SIX1 IKBKG HHIP PPARA YBX1 HPRT1 AVPR2 PKD1 SOCS1 NTF3 SOX2 TSPAN31 BCL11A GLIPR1 CREM ASCL1 SPN LSP1 PPP1R13B IL2 HOXA9 MEN1 NSD2 HDAC4 SPINT2 CD1D NEK2 CRLF2 AXL EPHB6 FAS BRCA2 GFAP RECQL4 TRPM5 VIP FH PDE4B KRT19 INSM1 GALNT14 FANCD2 RASSF6 PAK1 RBP3 IRF4 NAT1 CREBBP RIN1 RAF1 BIRC6 GJA1 CDH3 MAPT ELAVL3 RSPH14 ERMAP MCL1 MYBL1 SNRPE NOS3 MUC4 PDGFB CXCL13 CITED2 FAP AQP2 SERPINI1 ITGB1 LTB U2AF1 SFRP2 ILK TUBG2 TNFRSF10B EPHA2 ASPM AP1B1 HES1 FOXP1 FGF2 CSF3R CNTNAP1 PRMT2 FZD2 MITF BMPR1A MPO FKBP1A AIP HSPA1L FOXL2 IFNG NOG EN2 NEU4 SDHB EPHX1 AKT1 MAN2A1 ATR CDC25C CLDN6 SMAD4 CEBPE UQCRFS1 ABCC3 GPR19 TNFRSF10D BARD1 PPP1R1A HOXB3 LARGE1 PIK3CA PLAC8 MRC1 CASP9 ERCC2 CCK CASP3 ANGPT2 HSPA1A HDAC8 DCC RAC1 CTAG2 SDHC RAB36 NR2E1 FLT4 EFNB2 LMO4 KCNQ1 ZFPM2 MAGEA10 NF2 FOXF1 HLA-B BRCA1 HPSE S100B CXCR4 SKP2 DNMT3B GALNT9 CAVIN3 ETS1 PDGFRB NHLH1 DAB1 AURKB FASLG GRK3 FBN1 AICDA POU6F2 ID1 TIMP3 PCGF2 GRP PCDH1 AMER1 MYB NR3C1 SLC7A4 RUNX1 LIN28B ZMYND10 ATP6V0A1 SUV39H1 WNT5A BCR EGR1 CYP2D6 C1QC HSF1 B3GAT1 RBL2 ZAP70 IBSP TEAD1 HLA-C MAGEA2 TCF3 TMSB10 IL7 CFTR NGFR IFNGR2 MAP2K4 CASP10 ATOH1 F2R NOTCH3 VIPR2 XPC EPB41L2 PIAS2 ERAS PHOX2B MSX1 RLBP1 ONECUT2 ABCC1 LHCGR FTH1 IGFBP2 ERCC5 GNAS FGF9 NOTCH2 BCL7B MAGEC2 XPA PRKCA GLI2 PYGL HFE SDC1 CAMTA1 GSTM1 H3-3A SOX10 CLU LMO1 MBP NAT2 BTG2 BIN1 CCND3 PFDN5 TFAP2B MIF HDAC2 PDLIM7 BAK1 ATP7A LMNA VDR GFRA1 TPX2 CHEK2 TSC1 KDR JUNB RBL1 AFP NQO1 YY1 EFNB3 CDKN2C MTRR PITX2 SPINK1 HOXC6 CDX2 GDNF HOXB13 PRKCI EXT1 LSAMP AQP9 IGFBP3 PROK1 PRAME ASNS TTL NRG1 SNRPD1 CEBPB BCL2L1 EIF2S1 SERPINB9 COL18A1 KITLG MAGEB2 HIF1A CST6 MMP9
Column: srep11435-s4.xls-Supple_tableS1-symbol
Caption: Supplementary Table S4

Genes (23): E2F1 EP300 AXIN1 CREBBP PDGFRB RAF1 CCND2 HRAS ABL1 TSC2 BRCA1 RBL2 CHEK2 MAP2K1 IGF1R CDK4 ATR AKT1 CDK2 CASP10 TP73 ERBB3 BAX
Column: srep11435.nxml--GeneSymbol_Ranked
Caption: ranked genes include CDK4, CCND2, IGF1R, PDGFRB, CHEK2, CASP10, ERBB3, ATR, E2F1, and RBL2 (**Table 2**)  The top 30 ranked PC-related genesCDK4CCND2IGF1RPDGFRBCHEK2CASP10ERBB3ATRE2F1RBL2CDK2EP300ABL1TP73TSC2RAF1CREBBPMAP2K1AKT1HRASAXIN1BAXBRCA1

Paper: PMC4466794
